Paper: PMC10667534
Gene lists read by software from the paper's tables and supplementary files (Rummagene). Names were converted to human gene symbols, whatever the organism studied; row order is not kept.

Column: 41598_2023_Article_47942.nxml--Antigen
Caption: Sagittal sections of the retina were blocked in 5% donkey serum and 0.4% TritonX-**1**  Antibodies used in immunofluorescence and capillary electrophoresisHIF-1αGLUT1GLUT3LDH-AMCT4MTCO1SDHACRALBPGFAPGLASTGlutamine SynthetaseVimentinBNIP3PDK1pAMPK (Thr 172)AMPKRBPMS
Genes (11): LDHA, GFAP, SLC2A3, RBPMS, SLC2A1, BNIP3, MT-CO1, RLBP1, SDHA, SLC1A3, PDK1
